Paper: PMC7405637
Source: Rummagene, which extracts columns of genes from supplementary tables. Genes are given as human symbols even where the study used another organism, and not in the table's order.

Column: Data_Sheet_1.xlsx-Suppl_Table_7-Unnamed_7
Caption: target genes associated with putative enhancer variants showed significant allele-specific expression (p-value < 0.01, **Supplementary Table S7**)  ASE analysis for the target genes of regulatory SNPs in MCF-7  Click here for additional data file
Genes (34): ABHD11, ACOT13, ACYP2, ANAPC1, ARPP19, ATAD2B, BAZ1B, CCDC80, DHX29, DNAJC12, EIF4B, FAM161A, GMNN, IFRD1, ITSN2, KRT8, MERTK, MTREX, MYO5C, NSUN2, ORMDL1, PDE4DIP, PFN4, PMS1, SLC39A10, SLC61A1, SRD5A1, STX1A, TDP2, TNS2, TRAM2, UBXN2A, WDR33, XPO1

Column: Data_Sheet_1.xlsx-Suppl_Table_7-Unnamed_25
Genes (6): ATG10, CASP8AP2, CCNO, PRRC1, TBL2, UGGT1
